Paper: PMC13672339
Source: Rummagene, which extracts columns of genes from supplementary tables. Genes are given as human symbols even where the study used another organism, and not in the table's order.

Column: 41467_2026_78148_MOESM9_ESM.xls-SupFig4-Unnamed_70
Genes (7): SEMA4D, CD80, ACKR2, C7, NDUFA2, TWF1, C6
